Gene lists read by software from the paper's tables and supplementary files (Rummagene). Names were converted to human gene symbols, whatever the organism studied; row order is not kept.

Genes (84): PON3, CRISP3, BTD, ADIPOQ, PON1, HBA2, GSN, AMBP, FGB, FLNA, APOA2, RBP4, CD14, PRG4, LBP, ACTA1, APOA4, GPLD1, KLKB1, HGFAC, IGFBP2, FGG, IGFALS, APOA1, HP, PI16, PFN1, SAA2, YWHAZ, FETUB, TMSB4X, AFM, F13A1, CNDP1, AHSG, FCN3, LUM, APOC1, FGA, VCL, ACTN1, PF4, CETP, LCAT, LCP1, S100A8, CDH5, CSF1R, FERMT3, MPO, LCN2, TTR, PCYOX1, PGLYRP2, ATRN, SAA1, VASN, APOM, F13B, C9, ITIH2, IGFBP3, PLEK, SERPINA4, CRP, PPBP, TLN1, DEFA3, H4C8, SERPINA7, TAGLN2, S100A9, CALR, ORM1, SERPING1, CAP1, TGFBI, SERPINA3, SPARC, ORM2, RAP1B, CFP, CFHR4, VWF
Column: 12014_2022_9377_MOESM4_ESM.xlsx-non-ICU_vs_HD-Unnamed_6
Caption: vs HD and 98 DEPs in COVID-19 ICU/F vs non-ICU (Fig. 2; Additional file **4**)  Additional file 4: Table S4: Proteins with statistically different levels in COVID-19 patients

Genes (111): F5, MBL2, C7, IGFBP2, MPO, SERPINC1, TMSB4X, HPR, FCGR3A, APOC3, ZNF445, IGFBP4, CFHR5, APOA4, PLXDC2, CST3, HPX, HABP2, C4BPB, H4C8, APOL1, FGA, VWF, C3, SERPINA10, PLEK, C1RL, COLEC11, LGALS3BP, LYZ, SERPING1, CETP, B2M, FGB, VCAM1, C9, HBB, FERMT3, SERPINA3, CA1, SAA1, QSOX1, PI16, SERPINF1, PROS1, PRG4, FN1, C8G, MST1, PGLYRP1, LUM, HBA2, C1S, S100A8, ITIH4, IGFBP6, SAA2, TTR, IGFBP3, SHBG, CFHR2, APCS, IGFALS, VTN, CPB2, F11, EFEMP1, DEFA3, APMAP, LCP1, FCN3, LMAN2, C1QC, CPN2, GPX3, SERPINF2, CRP, APOE, CD14, LBP, HP, C8A, APOC1, CFHR1, C2, MASP1, C6, PON3, AHSG, MASP2, LCN2, ITIH3, C1QA, CPN1, C5, FGG, APOA1, CFB, C1R, ORM2, LDHB, S100A9, F10, PGLYRP2, CDH13, ADAMTS13, SAA2-SAA4, SERPINA1, FCGBP, ORM1, TGFBI
Column: 12014_2022_9377_MOESM4_ESM.xlsx-ICU-F_vs_HD-Unnamed_6
Caption: vs HD and 98 DEPs in COVID-19 ICU/F vs non-ICU (Fig. 2; Additional file **4**)  Additional file 4: Table S4: Proteins with statistically different levels in COVID-19 patients

Genes (94): CFP, SERPINF1, CD44, C2, C8B, PGLYRP1, ADIPOQ, MASP2, B2M, HPR, C5, F5, CFHR2, SAA2, C1QC, KNG1, SELENOP, PON1, HP, VWF, CFB, LCAT, CSF1R, ADAMTS13, PROZ, C1RL, PROS1, LCP1, C3, YWHAZ, ECM1, CFHR4, AMBP, SERPINC1, SAA1, SERPINA3, APMAP, F11, PCYOX1, VCAM1, APOA4, ALDOA, ITIH2, SERPINF2, HGFAC, SERPING1, APOL1, CLU, RARRES2, CHL1, HABP2, PLG, IGFBP4, ENO1, SAA2-SAA4, C8G, APOE, CFHR5, APOD, S100A9, VTN, APOC3, SERPINA6, C4BPB, ATRN, LYZ, C1R, ITIH3, LDHB, PI16, PFN1, H4C8, CALR, RAP1B, C1S, MASP1, CPB2, CFHR1, SERPIND1, CST3, FN1, CD14, SERPINA10, CRP, APOM, ACTA1, F13B, KLKB1, C8A, CNDP1, CDH5, HPX, GAPDH, TNXB
Column: 12014_2022_9377_MOESM4_ESM.xlsx-ICU-F_vs_non-ICU-Unnamed_6
Caption: vs HD and 98 DEPs in COVID-19 ICU/F vs non-ICU (Fig. 2; Additional file **4**)  Additional file 4: Table S4: Proteins with statistically different levels in COVID-19 patients

Genes (182): ACTA1, EFEMP1, F10, PLG, LDHB, TGFBI, CDH13, TNXB, S100A8, ZNF445, CAP1, CHL1, IGFBP4, SELL, CA1, PGLYRP2, ACTN1, GAPDH, F13A1, SPARC, SERPINF1, GSN, IGFALS, FN1, FGA, C1QC, APCS, PF4, VCAM1, HPX, BCHE, PFN1, PROZ, MPO, GPLD1, LGALS3BP, A1BG, LUM, ITIH2, SERPING1, LCP1, CALR, SERPINA7, SHBG, C8G, C3, SAA2, LMAN2, C6, PI16, KNG1, ADAMTS13, RBP4, PRG4, AZGP1, APOA2, TLN1, F9, CFB, CNDP1, APOA1, FCGR3A, AFM, F5, H4C8, C8B, CFHR4, GPX3, ORM2, ITIH3, FGB, HPR, AHSG, VCL, CLU, FERMT3, ORM1, LBP, FGG, TTR, PCYOX1, PLEK, CDH5, CRISP3, LCN2, HP, ADIPOQ, APOM, ALDOA, MST1, SERPINA4, MBL2, LCAT, IGFBP6, APOC1, PGLYRP1, F11, CFL1, FBLN1, FCN3, HBB, SERPINA10, APOD, SERPINA3, CRP, B2M, DEFA3, C1QA, BTD, FETUB, C5, IGFBP2, LYZ, C8A, C2, HBA2, FLNA, S100A9, APOC3, APOB, AMBP, C4BPB, CD44, F2, VASN, MASP2, CD14, QSOX1, TAGLN2, RAP1B, GC, APOL1, CFHR5, C1R, PROS1, PON1, IGFBP3, VWF, APOF, APOA4, KLKB1, CPB2, SERPIND1, MASP1, CFHR1, CPN1, SERPINA1, C1S, HABP2, CST3, TMSB4X, SELENOP, SERPINC1, SERPINF2, F13B, TF, C1RL, ATRN, PON3, HGFAC, SERPINA6, FCGBP, RARRES2, CFP, SAA1, C4BPA, C9, YWHAZ, C7, ITIH4, CETP, APOE, APOH, SAA2-SAA4, ENO1, APMAP, PPBP, COLEC11, ECM1, C1QB, VTN, CFHR2
Column: 12014_2022_9377_MOESM6_ESM.xlsx-HeatMap_data-Unnamed_22
Caption: in relation to the processes to which these proteins play a role (Additional file **6**)  Additional file 6: Table S6: Cluster analysis of proteins modulated in the plasma of COVID-19 patients

Genes (8): SERPINA3, LCP1, C9, H4C8, HP, CD14, SERPING1, VCAM1
Column: 12014_2022_9377_MOESM6_ESM.xlsx-Cluster01-Unnamed_19
Caption: in relation to the processes to which these proteins play a role (Additional file **6**)  Additional file 6: Table S6: Cluster analysis of proteins modulated in the plasma of COVID-19 patients

Genes (19): FGG, FGA, S100A9, PGLYRP1, CRP, VWF, DEFA3, LCN2, PRG4, SAA2, ORM1, LBP, S100A8, FGB, TGFBI, HBA2, SAA1, ORM2, HBB
Column: 12014_2022_9377_MOESM6_ESM.xlsx-Cluster02-Unnamed_20
Caption: in relation to the processes to which these proteins play a role (Additional file **6**)  Additional file 6: Table S6: Cluster analysis of proteins modulated in the plasma of COVID-19 patients

Genes (6): IGFBP3, PI16, APOA4, AHSG, TMSB4X, APOC1
Column: 12014_2022_9377_MOESM6_ESM.xlsx-Cluster03-Unnamed_20
Caption: in relation to the processes to which these proteins play a role (Additional file **6**)  Additional file 6: Table S6: Cluster analysis of proteins modulated in the plasma of COVID-19 patients

Genes (15): TTR, TLN1, PLEK, CAP1, SPARC, CETP, FLNA, TAGLN2, BCHE, F13A1, LUM, RAP1B, ACTN1, FETUB, VCL
Column: 12014_2022_9377_MOESM6_ESM.xlsx-Cluster04-Unnamed_20
Caption: in relation to the processes to which these proteins play a role (Additional file **6**)  Additional file 6: Table S6: Cluster analysis of proteins modulated in the plasma of COVID-19 patients

Genes (5): PON3, PCYOX1, IGFALS, PGLYRP2, FERMT3
Column: 12014_2022_9377_MOESM6_ESM.xlsx-Cluster_05-Unnamed_20
Caption: in relation to the processes to which these proteins play a role (Additional file **6**)  Additional file 6: Table S6: Cluster analysis of proteins modulated in the plasma of COVID-19 patients

Genes (26): CFP, RBP4, YWHAZ, ATRN, ADIPOQ, PF4, APOD, PPBP, SERPINA7, ACTA1, APOH, CDH5, GC, ALDOA, VASN, CNDP1, APOA2, AMBP, GPLD1, LCAT, F13B, SERPINA4, CRISP3, BTD, APOM, PON1
Column: 12014_2022_9377_MOESM6_ESM.xlsx-Cluster_07-Unnamed_20
Caption: in relation to the processes to which these proteins play a role (Additional file **6**)  Additional file 6: Table S6: Cluster analysis of proteins modulated in the plasma of COVID-19 patients

Genes (8): GSN, PFN1, ITIH2, TF, KLKB1, AFM, APOA1, HGFAC
Column: 12014_2022_9377_MOESM6_ESM.xlsx-Cluster_08-Unnamed_20
Caption: in relation to the processes to which these proteins play a role (Additional file **6**)  Additional file 6: Table S6: Cluster analysis of proteins modulated in the plasma of COVID-19 patients

Genes (40): C2, F11, C4B, F10, ZNF445, C8A, CST3, C1S, FCN3, C4BPA, F5, C7, C4BPB, HPR, C1R, SAA1, APMAP, CPN2, APOE, MASP1, APOC3, ITIH4, APOL1, COLEC11, LYZ, C1QA, SERPINC1, FN1, CFHR2, APCS, C3, MST1, PROS1, CFHR1, MASP2, B2M, C1RL, CPN1, IGFBP4, IGFBP2
Column: 12014_2022_9377_MOESM6_ESM.xlsx-Cluster_09-Unnamed_20
Caption: in relation to the processes to which these proteins play a role (Additional file **6**)  Additional file 6: Table S6: Cluster analysis of proteins modulated in the plasma of COVID-19 patients

Genes (13): SERPINF2, LDHB, VTN, CFHR5, ITIH3, SERPINA10, HABP2, F9, HPX, SERPINF1, GPX3, SAA2-SAA4, C5
Column: 12014_2022_9377_MOESM6_ESM.xlsx-Cluster_10-Unnamed_20
Caption: in relation to the processes to which these proteins play a role (Additional file **6**)  Additional file 6: Table S6: Cluster analysis of proteins modulated in the plasma of COVID-19 patients

Genes (17): LMAN2, FCGR3A, ADAMTS13, AZGP1, TNXB, FBLN1, ENO1, CFI, PROZ, CHL1, CFHR4, CFL1, APOF, RARRES2, SHBG, SELL, GAPDH
Column: 12014_2022_9377_MOESM6_ESM.xlsx-Cluster_11-Unnamed_20
Caption: in relation to the processes to which these proteins play a role (Additional file **6**)  Additional file 6: Table S6: Cluster analysis of proteins modulated in the plasma of COVID-19 patients

Genes (14): SERPINA6, CD44, C1QB, C8B, C8G, ACTB, CALR, APOB, SERPIND1, CPB2, C1QC, F2, CFB, ECM1
Column: 12014_2022_9377_MOESM6_ESM.xlsx-Cluster_12-Unnamed_20
Caption: in relation to the processes to which these proteins play a role (Additional file **6**)  Additional file 6: Table S6: Cluster analysis of proteins modulated in the plasma of COVID-19 patients

Genes (12): IGFBP6, CDH13, MPO, FCGBP, MBL2, QSOX1, EFEMP1, CA1, C6, SERPINA1, A1BG, LGALS3BP
Column: 12014_2022_9377_MOESM6_ESM.xlsx-Cluster_13-Unnamed_20
Caption: in relation to the processes to which these proteins play a role (Additional file **6**)  Additional file 6: Table S6: Cluster analysis of proteins modulated in the plasma of COVID-19 patients

Genes (360): ZNF445, SERPINA6, A2M, B2M, AFM, DNAH11, SERPINA11, GC, ITGB3, CD5L, AMBP, CTSG, MMP2, IGFBP1, WARS1, APOC3, PGLYRP1, PPBP, CRISP3, SPARCL1, LRP1, NUCB1, SERPINA4, FCN2, HBB, CFHR5, CFHR2, PCYOX1, PROCR, VNN1, S100A8, APOB, PSMA3, F5, LILRA3, MBL2, F7, PLXNB1, AHSG, KNG1, ATRN, PROC, CD163, TUBA4A, F13B, SERPINA1, VASN, FCGR3A, TTLL5, ACTN1, FETUB, CKM, SPARC, PLG, PLEK, SOD3, ALDOC, TIMP1, KRT5, BST1, FGG, COL6A3, HGFAC, C6, C1RL, IGFBP3, TF, SERPINA3, MMRN1, CETP, RAP1B, FCGBP, IL1RAP, HPX, CFHR1, QSOX1, ADAMTS13, COL1A1, VWF, C5, APOM, FLNA, AZU1, DBH, C8G, CNDP1, MAPRE2, CD180, TNXB, YWHAZ, H6PD, PRG2, LIMS1, C7, EFEMP1, CRP, PFN1, CPN1, LBP, LGALS3BP, POSTN, FBLN5, C4BPB, TMSB4X, C1QB, APOA4, ITIH4, BTD, CAVIN2, CAMP, KRT9, OIT3, RBP4, PMEL, PLTP, ITIH3, SFTPB, FERMT3, PLA2G7, COLEC11, PTPRJ, PGD, ADAMTSL4, PSMA2, PON3, GPI, GRN, ZNFX1, DPEP2, ENPP2, SVEP1, PEPD, RAB27B, SLC4A1, SERPINC1, SELL, PSMB10, PTPRG, PSMA6, SLC3A2, C8A, SELP, VASP, ENO1, PROS1, ANPEP, HPSE, APOE, EHD3, FCN3, F2, MAN2A1, MTUS2, PGM1, CAPZA1, PF4, ECM1, C8B, C1R, YWHAH, CD14, NFKB1, PGLYRP2, SCGB3A1, C9, SELENOP, SERPINA5, CRTAC1, MMRN2, IGFBP6, KRT10, FBLN1, IGFALS, S100A9, DSP, PTX3, PLXDC2, CFHR4, GP1BB, CPN2, CD93, KRT14, UGP2, SERPING1, MMP8, SHBG, PRG4, C4BPA, ESRRB, COMP, VTN, CD109, F13A1, GPX3, PCSK9, SAA1, APOH, ACTR3, RARRES2, FARP2, NID1, SAA2, MEGF8, SSC5D, KLKB1, PCOLCE, AOC3, LCAT, SERPINF1, MASP1, MINPP1, CDH1, TNC, LTBP1, C1S, ADAR, PI16, TTN, PSMA5, B4GALT1, LAMC1, GP9, DDT, PARVB, CNTN1, APOF, SERPINA7, PZP, FGA, CAP1, CAPZB, VCAM1, MYH9, CTBS, ALDOB, FHL1, KRT16, BCHE, C1orf56, GP5, ICAM2, CDH2, P4HB, CALML5, THBS4, F8, JUP, CAT, MB, APOC1, SPP2, F11, CLU, ORM2, PROZ, IGF2R, ABI3BP, MCAM, HABP2, C1QC, DAG1, CSF1R, FAM20C, APMAP, LYZ, APOC4, ACTR2, APOA5, LAMP1, MYL1, DKK3, SERPINA10, F10, IGFBP7, DSG1, FGL1, WIZ, INHBC, HSPG2, CLIC1, DST, LAMB1, PON1, COTL1, TGFBI, IGFBP2, CD44, CHI3L1, OAF, C1QA, STOM, PTPRF, RSU1, COLEC10, CST3, CNN2, KRT2, C2, ITGA2B, APOA2, IGFBP4, FAH, VILL, SPTBN4, ZYX, APOD, LUM, CORO1A, GSN, ITGB1, CHL1, MASP2, LMAN2, GGH, ADGRG6, ADA2, CFB, APOL1, ITIH2, GPLD1, LGALS1, AZGP1, ICAM1, MAN1A1, PSMA4, CDH13, TUBB1, ADIPOQ, HP, CFP, PTGDS, COL6A1, APOA1, SERPIND1, CPB2, ARPC1B, PVR, CFHR3, COL18A1, ADAMTSL2, ARF1, LDHB, HPR, DPP4, MST1, ISLR, FBN1, SERPINF2, MPO, NCAM1, CDH5, TALDO1, TLN1, MYL6, MAP3K10, JCHAIN, YWHAG, BASP1, DSG2, TAGLN2
Column: 12014_2022_9377_MOESM2_ESM.xlsx-peptides-Unnamed_38
Caption: Each sample was run twice as technical replicates. MaxQuant software [**2**]  Additional file 2: Tables S2: MaxQuant software analysis of peptides detected by mass spectrometry from plasma of COVID-19 patients

Genes (340): PLEK, IGFBP1, CFP, ADAMTS13, ADAR, ICAM2, MYL1, CPB2, C1QC, MST1, GSN, CDH2, CRTAC1, DPEP2, MTUS2, FGL1, PON1, TMSB4X, PVR, ENO1, PFN1, CNN2, SERPINA10, ITIH2, PTPRJ, ADGRG6, KRT2, SERPINF2, DSG1, MPO, CSF1R, APOA1, TLN1, CPN1, WIZ, SSC5D, MAPRE2, FBLN1, KRT10, HGFAC, CKM, APOA4, COL6A1, FCGR3A, PGM1, IGFBP7, PARVB, TNXB, AHSG, NCAM1, SELP, MINPP1, C8B, C8A, APOA5, SLC3A2, F13A1, C8G, CAT, ACTR2, CD163, H6PD, TUBB1, APOC1, GPI, FCGBP, DBH, TUBA4A, CFHR1, BCHE, ICAM1, MMP2, CETP, C1orf56, BTD, PLA2G7, LCAT, MCAM, CLU, MYL6, PROCR, TGFBI, HSPG2, OIT3, PTPRG, B4GALT1, PCYOX1, WARS1, PLXNB1, MBL2, DST, MYH9, VWF, NUCB1, CLIC1, PPBP, PTX3, MAN2A1, VASN, ACTN1, LIMS1, CFHR4, VASP, CD5L, MASP1, IGFBP6, C9, EHD3, IL1RAP, CALML5, DPP4, AMBP, SELENOP, F13B, ADAMTSL2, ORM2, ACTR3, C1S, MMRN2, IGFBP3, CNTN1, LILRA3, CFB, COMP, C1QA, MMRN1, PSMB10, GP9, GRN, ISLR, CPN2, F8, SPARCL1, IGFALS, APOD, PLTP, ZNFX1, DAG1, SHBG, RBP4, CFHR5, CST3, KRT14, CRP, CD14, NID1, SERPINA11, KRT5, GP1BB, YWHAH, PMEL, LMAN2, ATRN, LUM, NFKB1, S100A9, PLXDC2, ALDOB, PRG2, ARPC1B, PGLYRP2, ABI3BP, CAVIN2, PSMA4, SERPIND1, COTL1, FBLN5, EFEMP1, PTPRF, APOL1, SERPINA7, CD44, RSU1, PON3, PSMA3, CORO1A, APOM, SERPINA1, MMP8, CRISP3, S100A8, ADA2, FAH, SPP2, FCN2, APOC3, APOC4, MB, CHI3L1, BASP1, GPX3, ITIH3, AZGP1, AOC3, FBN1, SERPINF1, APOE, TTLL5, C1RL, TTN, GPLD1, F10, LAMP1, TIMP1, MASP2, DSG2, HPSE, MEGF8, IGFBP2, CD109, LTBP1, SELL, PCOLCE, UGP2, SERPING1, HPX, HP, LDHB, C1QB, HPR, SPARC, PI16, SVEP1, PEPD, SCGB3A1, RARRES2, AFM, SERPINA4, C7, B2M, HBB, PTGDS, TALDO1, LAMB1, PGD, LGALS1, AZU1, VTN, KRT16, LBP, PGLYRP1, CD180, PF4, C1R, CTBS, SAA2, SERPINA6, C6, TAGLN2, IGF2R, LYZ, ZNF445, LRP1, CFHR2, PSMA6, FGA, LAMC1, A2M, GGH, CDH5, VILL, APOH, PLG, ANPEP, CAMP, PROZ, MAN1A1, YWHAG, SERPINA3, ZYX, CDH13, COLEC10, P4HB, CTSG, JUP, ENPP2, PSMA5, ITGB3, APOA2, CDH1, ALDOC, STOM, APMAP, KRT9, F2, APOB, KLKB1, VCAM1, CHL1, ITGA2B, CAP1, ADIPOQ, PCSK9, SLC4A1, C4BPB, MAP3K10, BST1, PRG4, IGFBP4, FAM20C, F7, ADAMTSL4, COLEC11, PROC, KNG1, SERPINC1, GP5, PZP, SFTPB, ECM1, HABP2, SOD3, FARP2, SAA1, GC, COL18A1, INHBC, SPTBN4, YWHAZ, VNN1, FERMT3, C5, F11, ITGB1, FHL1, OAF, THBS4, POSTN, APOF, C2, LGALS3BP, TNC, COL1A1, DNAH11, DKK3, SERPINA5, CNDP1, CAPZB, F5, PROS1
Column: 12014_2022_9377_MOESM3_ESM.xlsx-proteinGroups-Unnamed_6
Caption: identified about 6100 peptides in totalwith a number of peptides ranging from 1,426 to **3**  Additional file 3: Table S3: MaxQuant software identification of proteins from plasma of COVID-19 patients

Paper: PMC9641302
